Paper: PMC10120209
Source: Rummagene, which extracts columns of genes from supplementary tables. Genes are given as human symbols even where the study used another organism, and not in the table's order.

Column: 12967_2023_4104_MOESM1_ESM.docx-0-Antibody_Name
Caption: For further details of material and methods, please refer to Additional file **1**  Additional file 1: Material and Methods S1. Table S1. Figure S1: Hepatitis B core antigen (HBc) induces CCR4 expression in CHB patients. Line graph represents the expression of CCR4 on CD8 T cells in CHB patients after PBMC stimulation with HBc peptides for 5 days. PBMCs without any HBc stimulation were taken as controls. Figure S2. Blockade of CCR4 with Mogamulizumab, an anti-CCR4, boosts HBcAg-specific immune response in T cells of CHB patients. (A, B) Flow cytometry plot and line graphs designate the production of antiviral cytokines by CD4 and CD8 T cells in the presence and absence of anti-CCR4 antibody after 10 days of PBMC stimulation with HBc overlapping peptides along with IL-2. Figure S3. Blockade of CCR4 with Mogamulizumab inhibits CCL17 production by T cells. Line graph indicates the production of CCL17 upon HBc peptide stimulation for 10 days along with IL-2, in the presence and absence of anti-CCR4 antibody
Genes (18): CCL17, CCR10, CCR4, CCR6, CCR7, CD4, CD69, CD8A, CTLA4, CXCR3, CXCR5, FOXP3, IL10, IL13, IL4, IL5, LAMP1, TIGIT
